Paper: PMC12603040
Source: Rummagene, which extracts columns of genes from supplementary tables. Genes are given as human symbols even where the study used another organism, and not in the table's order.

Column: 41419_2025_8134_MOESM1_ESM.pdf-1-Human_gene
Genes (6): G6PD GCLC HK2 NFE2L2 NQO1 TNF
